Gene lists read by software from the paper's tables and supplementary files (Rummagene). Names were converted to human gene symbols, whatever the organism studied; row order is not kept.

Genes (2217): AARS1, AASDH, ABCC4, ABCE1, ABCF2, ABHD4, ABI3BP, ABL2, ABRAXAS1, ABRAXAS2, ABT1, ACAP2, ACBD3, ACKR4, ACLY, ACO1, ACTG1, ACTL6A, ACTR2, ACTR3, ACTR8, ACVR1, ADAM10, ADAM12, ADAM17, ADAM9, ADAMTS12, ADAMTS2, ADAMTS5, ADAMTS6, ADAMTSL1, ADAT1, ADAT3, ADCY7, ADGRA2, ADH5, ADK, ADM, ADM2, ADPGK, AEN, AFAP1, AGPS, AHCY, AHR, AHRR, AIDA, AIMP1, AIRIM, AJUBA, AK6, ALCAM, ALDH18A1, ALDH1L2, ALDH3B1, ALG1, ALG10, ALG10B, ALG11, ALG2, ALG3, ALG5, ALG8, ALKBH2, ALKBH8, ALPK2, ALYREF, AMMECR1L, AMOTL2, ANAPC1, ANAPC13, ANGPT1, ANKLE2, ANKRD11, ANKRD17, ANKRD28, ANKRD33B, ANKRD50, ANO10, ANP32B, ANPEP, ANTXR1, ANXA2, ANXA5, ANXA6, AP1S1, AP2M1, AP2S1, AP3B1, AP3M1, AP3S1, AP4E1, AP5S1, APAF1, APBB2, APCDD1L, APEX1, API5, APLF, APOBEC3B, APOBEC3C, APPL2, APTX, AQR, ARCN1, ARF4, ARF6, ARFGEF1, ARHGAP11A, ARHGAP18, ARHGAP22, ARHGAP24, ARHGDIA, ARL13B, ARL14EP, ARL2BP, ARL6IP6, ARPC1A, ARPC2, ARPC3, ARPC5, ARSB, ARSJ, ARSK, ASAP1, ASAP2, ASB6, ASB7, ASCC3, ASNS, ASPH, ASPM, ASXL2, ATAD3A, ATF1, ATG101, ATG12, ATG7, ATIC, ATM, ATP13A3, ATP2B1, ATP2C1, ATP6V0E1, ATR, ATRAID, ATRN, AURKA, AXL, AZI2, B3GALT6, B3GNT9, B4GALT1, BACH1, BASP1, BAX, BAZ1B, BBC3, BBS10, BBS7, BBX, BCAR3, BCAT1, BCL10, BCL2L1, BCL2L12, BCL9L, BET1, BFAR, BICC1, BIRC2, BIRC5, BIVM, BLOC1S4, BLTP2, BLZF1, BMP2K, BMPER, BNC1, BNIP1, BOD1, BOD1L1, BOLA2, BORA, BRCA1, BRCA2, BRF2, BRI3, BRIP1, BRIX1, BTBD7, BUB3, BUD31, BYSL, BZW1, C11orf24, C11orf68, C12orf75, C14orf119, C15orf61, C18orf54, C19orf53, C1GALT1, C1QBP, C1QTNF6, C1R, C1orf74, C2orf69, C3orf38, C4orf46, C5orf15, C5orf22, C6orf120, C6orf62, C7orf25, C8orf48, C8orf76, C9orf85, CAD, CALR, CALU, CAND1, CANT1, CANX, CAPN2, CAPRIN1, CAPZA1, CARNMT1, CARS1, CARS2, CASP3, CASP4, CAV1, CBX3, CBX8, CCAR1, CCBE1, CCDC137, CCDC51, CCDC59, CCDC71, CCDC71L, CCDC80, CCDC86, CCL7, CCN1, CCN4, CCNA2, CCNB1, CCND1, CCNG1, CCT2, CCT3, CCT4, CCT5, CCT6A, CCT7, CCT8, CD109, CD164, CD248, CD276, CD44, CD59, CD63, CDC123, CDC14B, CDC20, CDC27, CDC42, CDC42EP2, CDC42EP3, CDC50A, CDC6, CDC73, CDCA2, CDCA4, CDCA7L, CDCA8, CDH11, CDK1, CDK12, CDK15, CDK4, CDK6, CDK7, CDKN1A, CDKN2A, CDR2, CDT1, CDV3, CEBPZ, CEMIP, CENPA, CENPE, CENPF, CENPK, CENPL, CENPN, CENPW, CEP135, CEP170, CEP20, CEP55, CEP89, CERS6, CFAP97, CFL1, CHAMP1, CHCHD1, CHCHD7, CHD9, CHEK1, CHEK2, CHIC2, CHID1, CHML, CHPF, CHPF2, CHRNA9, CHST14, CHST2, CHTF8, CIAO1, CIP2A, CITED2, CKAP2, CKAP2L, CKAP4, CKAP5, CKS2, CLDN11, CLEC11A, CLEC2B, CLIC1, CLINT1, CLMB, CLMP, CLP1, CLPP, CLSPN, CLTA, CLTC, CMKLR2, CMTM3, CMTM6, CMTR2, CNIH1, CNIH4, CNN2, CNOT12, CNOT7, CNPY2, CNPY4, CNTN3, COA4, COA7, COG8, COL10A1, COL11A1, COL12A1, COL1A1, COL1A2, COL3A1, COL5A1, COL5A2, COL6A1, COL6A2, COL6A3, COL8A1, COLEC12, COLGALT1, COMMD5, COMMD8, COMT, COPA, COPB1, COPB2, COPG1, COPS2, COPS7A, COPS8, COPZ1, COQ2, CORO1C, COTL1, CPD, CPM, CPNE3, CPNE7, CPPED1, CPSF2, CPSF3, CRACR2A, CRCP, CREB3L1, CRIM1, CRK, CRNKL1, CRYBG1, CSE1L, CSF1, CSNK1A1, CSNK1G1, CSNK1G3, CSNK2A1, CSNK2A3, CSTF1, CSTF2T, CTDSP2, CTHRC1, CTR9, CTSA, CTSB, CTSC, CTSK, CTSL, CTTN, CTTNBP2NL, CUL2, CUL7, CWC22, CWC27, CXCL1, CXCL12, CXCL5, CXCL6, CYB561D2, CYB5R5, CYBRD1, CYP19A1, CYP1B1, CYP20A1, CYP51A1, CYP7B1, CYTH3, DAB2, DAD1, DARS2, DBN1, DBR1, DCAF10, DCAF13, DCBLD1, DCBLD2, DCLRE1A, DCLRE1B, DCN, DCPH1, DCTD, DCTN5, DCUN1D5, DDAH1, DDIAS, DDOST, DDR2, DDX18, DDX21, DDX28, DDX49, DDX6, DEGS1, DEK, DENND10, DENR, DEPDC1, DESI2, DFFA, DHFR, DHX15, DHX29, DHX32, DHX33, DHX8, DHX9, DIAPH3, DIMT1, DIS3, DKK1, DLC1, DLGAP5, DLST, DNAAF10, DNAAF2, DNAJB11, DNAJB4, DNAJC10, DNAJC13, DNAJC14, DNAJC15, DNAJC2, DNAJC24, DNAJC25, DNASE2, DNMT1, DNTTIP2, DOCK7, DOK1, DOLK, DPAGT1, DPH3, DPH5, DPM1, DPP3, DPP4, DPY19L1, DPY19L4, DPYD, DR1, DRAM1, DRAP1, DSCC1, DSE, DSEL, DTD1, DTD2, DTWD1, DTYMK, DUSP10, DUSP11, DUSP12, DYNC1H1, DYNC2H1, E2F3, E2F7, EARS2, EBNA1BP2, EBPL, ECT2, EDEM3, EEA1, EEF1A1, EEF1AKMT1, EEF1B2, EEF1E1, EEF1G, EEF2, EEF2KMT, EFEMP1, EFEMP2, EFR3A, EFTUD2, EGFR, EHBP1, EHD2, EI24, EIF2AK1, EIF2AK2, EIF2AK4, EIF2D, EIF2S1, EIF2S2, EIF2S3B, EIF3A, EIF3B, EIF3C, EIF3D, EIF3E, EIF3F, EIF3I, EIF3M, EIF4A1, EIF4A3, EIF4B, EIF4EBP1, EIF4G1, EIF4G2, EIF5A, EIF5A2, EIF5AL1, EIF6, ELAC1, ELK3, ELL2, ELMOD2, ELOA, ELOVL3, EMC1, EMC6, EMC7, EMC8, EMG1, EMILIN2, EMP3, EN1, ENO1, ENPP2, ENTPD7, ENTR1, EPG5, EPRS1, EPS8, ERCC2, ERCC4, ERCC6, ERCC8, ERGIC1, ERGIC2, ERGIC3, ERI1, ERLIN1, ERLIN2, ERP44, ESF1, ETAA1, ETF1, ETV3, ETV4, EVA1A, EVA1B, EVC, EVC2, EXO1, EXOC4, EXOSC2, EXOSC3, EXOSC7, EXOSC9, EXT1, EXT2, FAAP24, FADD, FADS1, FAF2, FAHD1, FAM114A1, FAM114A2, FAM120A, FAM151B, FAM167A, FAM174C, FAM180A, FAM32A, FAM91A1, FANCF, FAP, FARP2, FARSB, FAS, FASTKD2, FAT1, FAT4, FBL, FBLN1, FBLN2, FBLN5, FBN1, FBN2, FBXL18, FBXL4, FBXO22, FBXO28, FBXO5, FBXW8, FCF1, FEN1, FERRY3, FEZ2, FGF14, FGF2, FGF5, FGF7, FIBP, FIGNL1, FIP1L1, FJX1, FKBP10, FKBP11, FKBP14, FKBP1A, FKBP7, FKBP9, FKRP, FKTN, FLRT2, FMN1, FN1, FNDC3B, FNIP1, FOSL1, FOXD1, FOXL1, FOXM1, FPGT, FRAS1, FRMD6, FSCN1, FST, FSTL1, FTH1, FTL, FTO, FTSJ3, FUCA2, FUT4, FUT8, FXYD5, FZD2, FZD6, G3BP1, GALNT1, GALNT10, GALNT2, GALNT5, GANAB, GAR1, GARS1, GART, GAS1, GAS6, GATC, GBA1, GBE1, GCC1, GCLM, GCN1, GCNT1, GDF15, GDF5, GDF6, GDI2, GDNF, GEMIN5, GEMIN6, GFM2, GFPT1, GGACT, GGCX, GGH, GINS4, GLB1, GLG1, GLI3, GLIPR1, GLMP, GLO1, GLRX3, GLT8D1, GLT8D2, GNAI3, GNB4, GNG10, GNG12, GNL2, GNL3, GNPDA1, GNPNAT1, GOLGA3, GOLGA5, GOLT1B, GOPC, GORAB, GORASP2, GOSR2, GPANK1, GPATCH4, GPC6, GPHRA, GPHRB, GPN1, GPNMB, GPR107, GPR176, GPR180, GPX1, GPX7, GPX8, GREM1, GRIN2D, GRN, GRWD1, GSPT1, GSR, GSTCD, GSTO1, GTF2E1, GTF2E2, GTF2H1, GTF2H2, GTF2H2C, GTF2H3, GTF2H5, GTF3C3, GTF3C4, GTPBP4, GTSE1, GUF1, GXYLT1, GYPE, H2AZ1, HACD4, HAPSTR1, HAS2, HAUS1, HAUS2, HAUS6, HDAC2, HDDC3, HDGF, HDLBP, HEATR1, HEATR5A, HEATR6, HEG1, HERC4, HEXA, HEXB, HEXIM1, HFE, HIF1A, HJURP, HLCS, HM13, HMGA1, HMGA2, HMGN4, HMGXB4, HMMR, HNMT, HNRNPA0, HNRNPC, HNRNPF, HNRNPK, HOXA1, HOXC10, HOXC11, HOXC13, HOXC4, HOXC5, HOXC6, HOXC8, HOXC9, HPS3, HPS5, HPS6, HS2ST1, HS3ST3A1, HS3ST3B1, HS6ST1, HSP90B1, HSPA13, HSPA4, HSPA5, HTR1B, HTR7, HTRA1, HUS1, HYCC1, IARS1, IARS2, IBTK, ICE1, ICMT, IER3IP1, IER5, IFI16, IFIT5, IFNAR1, IFNE, IFT52, IFT56, IFT80, IGF2BP1, IGF2BP2, IGF2BP3, IGF2R, IGFBP3, IGFBP4, IKBIP, IL10RB, IL1R1, IL20RB, IL31RA, IL36R, IL6ST, IMP3, IMPACT, IMPDH2, INHBA, INIP, INSYN2B, INTS13, INTS14, INTS5, INTS7, IPMK, IPO5, IPO7, IPO9, IQGAP3, IRS1, IRS2, ISY1, ITGA4, ITGAV, ITGB1, ITGBL1, ITPA, ITPRIPL2, JAK1, JCAD, JDP2, JKAMP, JRKL, KARS1, KCNG1, KCNK2, KCTD18, KCTD9, KDELR1, KDELR2, KDELR3, KDM4A, KDM5A, KHSRP, KIAA1586, KIF11, KIF14, KIF18A, KIF18B, KIF20A, KIF20B, KIF23, KIF26B, KIF7, KIFC1, KIRREL1, KITLG, KLF12, KLHL20, KLHL27, KLHL36, KLHL9, KNOP1, KPNA2, KPNB1, KRR1, KRTAP1-5, KRTAP2-3, KTI12, KYAT3, L3HYPDH, LACTB, LAMA1, LAMA2, LAMA4, LAMB1, LAMC1, LAMC2, LAMP1, LAMTOR2, LAPTM4A, LARP1, LARP4, LARS1, LASP1, LATS2, LAYN, LCE2A, LCMT2, LDAH, LDHA, LEO1, LEPROT, LGALS1, LIMA1, LIPA, LLPH, LMAN1, LMAN2, LMNA, LMNB2, LMO7, LNPK, LOX, LOXL1, LOXL2, LOXL3, LOXL4, LPAR1, LRIF1, LRP1, LRP12, LRRC15, LRRC41, LRRC42, LRRC58, LRRC59, LRRC8E, LSG1, LSM1, LSM12, LSM7, LTBP1, LTBR, LTV1, LUZP1, LY6E, LY6K, LYPD6B, LYSMD3, M6PR, MAD2L1, MAD2L1BP, MAGOH, MAGOHB, MAK16, MAML2, MAN1A2, MAN1B1, MAN2A1, MANBA, MANEA, MAP10, MAP3K7, MAP4K4, MARCHF4, MARS1, MASTL, MAVS, MB21D2, MBTPS1, MCFD2, MCM10, MCM4, MCM6, MCMBP, MDFIC, MDM2, MEAK7, MED1, MED18, MED19, MED20, MED6, MED8, MELK, MESD, MET, METAP2, METRNL, METTL1, METTL13, METTL15, METTL18, METTL2A, METTL2B, METTL9, MFAP1, MFAP2, MFAP3, MGAT1, MGAT2, MGME1, MICB, MIEF1, MINPP1, MIS18BP1, MKI67, MKRN2, MLLT1, MMACHC, MME, MMP1, MMP14, MMP2, MMS22L, MOCOS, MOCS3, MON2, MORC2, MOSMO, MOXD1, MPDU1, MPG, MPLKIP, MPP4, MPV17, MPZL1, MR1, MRC2, MRM2, MRPL11, MRPL13, MRPL17, MRPL19, MRPL24, MRPL3, MRPL30, MRPL36, MRPL37, MRPL42, MRPL44, MRPL52, MRPL58, MRPS10, MRPS12, MRPS16, MRPS17, MRPS2, MRPS24, MRPS27, MRPS34, MRTO4, MSANTD3, MSANTD4, MSH3, MSTN, MSX2, MT1E, MT2A, MTAP, MTDH, MTERF1, MTF1, MTHFD1L, MTHFD2, MTIF2, MTPN, MTREX, MTX3, MUL1, MXRA8, MYC, MYDGF, MYL12B, MYO1B, MYO1E, MYOF, N4BP2, NAA15, NAA50, NABP1, NACC1, NAGS, NANP, NARS1, NAT1, NAV1, NAV2, NAV3, NBPF20, NBPF3, NCAPD2, NCAPG, NCAPG2, NCBP1, NCBP2, NCK1, NCLN, NCSTN, NDC1, NDC80, NDST1, NDUFAF2, NDUFAF8, NECAP2, NECTIN3, NEDD4, NEIL3, NEK6, NF1, NFXL1, NFYB, NHLRC1, NHP2, NIBAN2, NID1, NID2, NIFK, NIN, NIP7, NIPA2, NKAPD1, NLE1, NLN, NLRP10, NMD3, NME1, NME2, NME6, NME7, NMNAT1, NNMT, NOA1, NOB1, NOC3L, NOL10, NOL11, NOL8, NOLC1, NOM1, NOMO1, NOMO3, NOP10, NOP14, NOP16, NOP2, NOP56, NOTCH2, NPAS1, NPM1, NPM3, NPR3, NQO1, NRAS, NRBF2, NRP1, NSA2, NSMAF, NSMCE3, NSUN2, NT5DC2, NT5E, NUBPL, NUCLEOLIN, NUDCD1, NUDT1, NUDT15, NUDT2, NUDT5, NUFIP1, NUFIP2, NUP160, NUP37, NUP50, NUP98, NUS1, NUSAP1, NXT1, OGFOD1, OLFML3, OPN3, OR10A3, OR1J2, OR1J4, OR1Q1, OR2AG2, ORMDL1, OS9, OSBPL3, OSBPL8, OSMR, OST4, OSTC, OXSR1, P3H1, P3H4, P4HA1, P4HA2, P4HA3, P4HB, PA2G4, PABPC1, PAICS, PAK1IP1, PAK2, PALB2, PAMR1, PANK2, PANX1, PAPPA, PAPPA2, PARD3B, PARP4, PARS2, PARVA, PATL1, PBK, PCDH18, PCLAF, PCNA, PCNX4, PCOLCE, PCYOX1, PCYT1A, PDAP1, PDCD11, PDCD1LG2, PDCD2, PDCL, PDE12, PDF, PDGFC, PDGFRA, PDGFRB, PDIA3, PDIA4, PDIA5, PDIA6, PDLIM2, PDP2, PDS5A, PEAK1, PES1, PEX12, PF4V1, PFAS, PFDN4, PGBD4, PGM3, PGRMC2, PHAX, PHB1, PHB2, PHETA2, PHF23, PHF5A, PHGDH, PHLDA1, PHLDA2, PIF1, PIGB, PIGC, PIGF, PIGK, PIGM, PIGN, PIMREG, PIP5K1A, PKM, PLAG1, PLBD2, PLEC, PLEKHG4, PLIN3, PLK1, PLOD1, PLOD2, PLOD3, PLPP3, PLRG1, PLSCR3, PLXNA1, PMM2, PMS1, PNO1, PODNL1, POFUT1, POFUT3, POFUT4, POGLUT2, POGLUT3, POLD2, POLE2, POLH, POLR1A, POLR1B, POLR1C, POLR1E, POLR1F, POLR1G, POLR2B, POLR2D, POLR2E, POLR2L, POLR3B, POLR3C, POLR3D, POMK, POP1, POP4, POP7, POSTN, PPAN, PPAT, PPCS, PPIA, PPIB, PPIL4, PPP1R14B, PPP1R18, PPP1R8, PPP4C, PPP5C, PRC1, PRCP, PRDM4, PRELID1, PRELID3B, PREP, PRIM2, PRIMPOL, PRKAG1, PRKCSH, PRKD1, PRKD3, PRKDC, PRKG2, PRMT5, PRMT6, PRPF4, PRPF40A, PRR11, PRR16, PRRC1, PRRC2C, PRRX1, PRRX2, PRSS12, PRSS23, PRXL2C, PSAT1, PSG1, PSG2, PSG4, PSG5, PSG9, PSMA1, PSMA5, PSMB2, PSMB5, PSMD14, PSMD2, PSMD5, PSMD9, PSME3, PSPH, PTCD2, PTCHD4, PTGER2, PTGES, PTGFR, PTGS1, PTK7, PTPN13, PTPN14, PTPRM, PTPRQ, PTRH2, PTX3, PUM3, PURA, PUS1, PUS10, PUS3, PUS7, PUS7L, PUSL1, PVR, PWP1, PXDN, PYCR1, PYROXD1, QNG1, QSER1, QSOX1, QTRT2, RAB13, RAB1A, RAB32, RAB34, RAB35, RAB3GAP1, RAB3GAP2, RAB42, RAB8A, RAB8B, RACGAP1, RACK1, RAD1, RAD23B, RAD50, RAD51AP1, RAI14, RALA, RALBP1, RALGPS2, RAN, RANBP1, RAP1B, RAPH1, RARS1, RARS2, RASA3, RASSF8, RBBP5, RBBP8, RBFA, RBL1, RBM12, RBM27, RBM34, RBM43, RBM7, RBMS1, RCC1, RCN1, RCN2, RCN3, RDH14, RECK, RECQL, REEP3, RER1, REST, REV3L, REXO2, REXO4, RFT1, RFWD3, RFX7, RFX8, RGMB, RGS10, RHBDD1, RHNO1, RHOBTB3, RIC8A, RIMOC1, RIN1, RINT1, RIOK1, RIOK2, RIOX2, RIPK2, RMI1, RMND1, RNASEH1, RNASEH2A, RND3, RNF111, RNF139, RNF2, RNF20, RNF24, RNF26, RNF4, RNF6, RNF7, RNH1, ROBO1, ROR1, RPAP3, RPE, RPEL1, RPF2, RPGRIP1L, RPL11, RPL12, RPL13A, RPL17, RPL18A, RPL22L1, RPL23, RPL23A, RPL26, RPL26L1, RPL27, RPL27A, RPL28, RPL29, RPL31, RPL32, RPL35, RPL36, RPL37, RPL37A, RPL4, RPL6, RPL7A, RPL7L1, RPL8, RPLP0, RPN1, RPN2, RPP40, RPS10, RPS12, RPS13, RPS14, RPS15A, RPS18, RPS19, RPS2, RPS24, RPS27L, RPS29, RPS3, RPS5, RPS6KA2, RPS7, RPSA, RPUSD2, RRAGA, RRAGC, RRAS2, RRBP1, RRM1, RRM2, RRP15, RRP1B, RRP36, RRP9, RRS1, RSL1D1, RSPRY1, RTCA, RTL10, RTRAF, RUNX1, RUNX2, RUVBL1, RXYLT1, RYBP, RYK, S100A3, S100A5, S100A6, S1PR2, SAAL1, SACS, SAE1, SAMD9, SAMTOR, SAR1A, SARS1, SBF2, SCAF11, SCAF8, SCARB2, SCARF2, SCFD1, SCFD2, SCN8A, SCO1, SDAD1, SDF2, SDF4, SEC11A, SEC13, SEC23A, SEC23IP, SEC24A, SEC24D, SEC31A, SEC61A1, SEC61B, SEC61G, SEC63, SEH1L, SEL1L, SELENOF, SELENON, SEM1, SEMA3C, SEPTIN11, SEPTIN2, SERBP1, SERF2, SERINC2, SERPINB7, SERPINB8, SERPINE1, SERPINE2, SERPINF1, SERPINH1, SERTAD2, SESN2, SET, SETD7, SF3A3, SF3B3, SF3B6, SGMS2, SGO1, SGO2, SH2B3, SH2D4A, SH3BGRL3, SH3BP4, SH3PXD2A, SHC1, SHCBP1, SHMT2, SHOC2, SHOX2, SHQ1, SIAE, SIGMAR1, SIKE1, SIL1, SIM1, SKA1, SKA3, SKIC3, SKP2, SLBP, SLC16A1, SLC16A3, SLC16A7, SLC17A5, SLC1A5, SLC20A1, SLC22A15, SLC24A1, SLC25A24, SLC25A32, SLC25A51, SLC2A10, SLC30A1, SLC30A5, SLC30A6, SLC30A7, SLC31A1, SLC33A1, SLC35B2, SLC35B3, SLC35B4, SLC35D1, SLC35D4, SLC35E1, SLC35E3, SLC35F2, SLC35F5, SLC38A12, SLC38A2, SLC38A6, SLC38A9, SLC39A13, SLC39A6, SLC39A7, SLC39A9, SLC3A2, SLC43A3, SLC44A1, SLC52A2, SLC61A1, SLC6A15, SLC71A2, SLC7A1, SLC7A11, SLC7A5, SLC7A6OS, SLC9D1, SLFN11, SLFN12, SLFN5, SLIT2, SLX4IP, SMAD3, SMAD5, SMARCAD1, SMARCAL1, SMARCD2, SMARCE1, SMC2, SMC4, SMCR8, SMG8, SMIM15, SMPD1, SMURF2, SMYD3, SNAI2, SNAPC1, SND1, SNED1, SNIP1, SNRNP40, SNRPB2, SNRPC, SNRPD1, SNRPD2, SNRPD3, SNRPE, SNRPF, SNRPG, SNTB2, SNW1, SNX18, SNX19, SNX6, SNX7, SNX8, SOCS5, SOCS6, SPART, SPATS2L, SPC24, SPC25, SPCS3, SPDL1, SPG21, SPHK1, SPOCD1, SPOCK1, SPON2, SPRED2, SPTLC1, SPTY2D1, SRD5A3, SRFBP1, SRGAP1, SRM, SRP54, SRP72, SRPRB, SRSF9, SSB, SSBP1, SSH1, SSR1, SSR2, SSR3, SSRP1, STAG1, STAM, STAMBPL1, STAT1, STAT2, STC2, STEAP1, STEAP1B, STEAP3, STIL, STMP1, STOML2, STRAP, STT3A, STT3B, STX2, STXBP5, STYX, SUGCT, SULF1, SUMF1, SUMF2, SUPT16H, SURF4, SUSD2, SVEP1, SWAP70, SYDE1, SYNCRIP, SZRD1, TAF12, TAF1A, TAF1B, TAF2, TANC2, TANK, TARS1, TASOR2, TBC1D16, TBC1D2, TBC1D23, TBC1D2B, TBCC, TBCEL, TBCK, TBX18, TCEA1, TCF12, TCHHL1, TCP11L1, TCTN3, TEAD1, TENM3, TEX10, TEX261, TFB2M, TFDP1, TFG, TFIP11, TFPI, TFPI2, TFRC, TGFBI, TGFBR2, TGFBRAP1, TGIF1, TGOLN2, TGS1, THADA, THAP1, THAP12, THBS1, THG1L, THRAP3, THUMPD3, THY1, TICAM2, TIGAR, TIGD2, TIGD5, TIGD6, TIMCC, TIMM13, TIMM17A, TIMM22, TIPE3, TIPIN, TIPRL, TK1, TLCD2, TLCD3A, TLR3, TLR4, TM2D2, TM9SF1, TM9SF3, TM9SF4, TMA16, TMCO1, TMED1, TMED10, TMED2, TMED3, TMED7, TMED9, TMEM11, TMEM115, TMEM119, TMEM147, TMEM14C, TMEM165, TMEM167A, TMEM168, TMEM179B, TMEM184C, TMEM185B, TMEM200A, TMEM203, TMEM209, TMEM230, TMEM258, TMEM263, TMEM267, TMEM33, TMEM39A, TMEM43, TMEM45A, TMEM50A, TMEM64, TMEM69, TMEM87B, TMF1, TMOD3, TMPPE, TMSB10, TMTC1, TMTC3, TMX1, TMX3, TNFRSF10B, TNFRSF10D, TNFRSF12A, TNFSF18, TNFSF4, TNPO1, TNPO3, TNS3, TOMM22, TOMM5, TOP1, TOP2A, TOPORS, TOR1A, TOR1B, TP53, TP53RK, TPBG, TPD52L2, TPI1, TPM4, TPP1, TPR, TPST1, TPX2, TRAF3IP2, TRAF7, TRAM1, TRAM2, TRAPPC1, TRIAP1, TRIB3, TRIM22, TRIM25, TRIM27, TRIM32, TRIM35, TRIM38, TRIM44, TRIM56, TRIM59, TRIO, TRIP11, TRIP12, TRIP13, TRIP6, TRIQK, TRMT10A, TRMT10C, TRMT5, TRMT6, TRNP1, TRPA1, TRPM7, TRUB2, TSEN15, TSLIG3A, TSN, TSPAN17, TSPAN4, TSPO, TSR1, TTC27, TTC9C, TTK, TTPAL, TUBA1C, TUBB, TUBB6, TUSC3, TUT7, TVP23B, TWF1, TWIST1, TWIST2, TWNK, TWSG1, TXLNA, TXN, TXNDC12, TXNDC17, TXNDC5, TXNDC9, TXNRD1, TYMS, UAP1, UBA52, UBAC2, UBAP2L, UBE2C, UBE2T, UBE2V1, UBE2Z, UBE3C, UBFD1, UBIAD1, UBXN2A, UCK2, UFM1, UFSP1, UGCG, UGDH, UGGT1, UGGT2, ULBP1, ULBP2, ULBP3, UMPS, UNC5B, UQCC3, UQCC4, URB1, URB2, USP14, USP33, USP34, USP8, UTP14C, UTP15, UTP20, UTP23, UTP25, UTP3, UTP4, UXS1, VANGL1, VASN, VAT1, VDR, VEGFC, VGLL3, VHL, VIM, VIRMA, VKORC1, VPS18, VPS25, VPS26C, VPS35L, VPS4B, VTA1, VTI1A, WAPL, WARS2, WASHC2A, WASHC2C, WASHC4, WASHC5, WDFY1, WDFY2, WDHD1, WDR12, WDR3, WDR36, WDR4, WDR41, WDR43, WDR46, WDR5B, WDR75, WDR76, WIPI1, WNT5A, WNT5B, WRAP53, WRN, WWC2, XPC, XPNPEP1, XPO1, XPOT, XRCC5, XRN2, XXYLT1, XYLB, XYLT1, YAE1, YARS1, YARS2, YBX1, YDJC, YES1, YIF1A, YIF1B, YIPF3, YIPF5, YKT6, YLPM1, YME1L1, YTHDF2, YTHDF3, ZBED4, ZBED6, ZBTB1, ZBTB12, ZBTB2, ZBTB24, ZBTB38, ZBTB6, ZBTB9, ZC3H13, ZC3H15, ZC3HAV1, ZC3HAV1L, ZCCHC4, ZCCHC9, ZDHHC16, ZDHHC20, ZDHHC24, ZDHHC4, ZDHHC5, ZDHHC7, ZEB1, ZFHX4, ZFP64, ZFP69B, ZKSCAN5, ZMAT3, ZMPSTE24, ZMYM1, ZMYM4, ZMYND8, ZNF134, ZNF146, ZNF215, ZNF217, ZNF221, ZNF239, ZNF264, ZNF268, ZNF28, ZNF281, ZNF287, ZNF354C, ZNF408, ZNF410, ZNF426, ZNF469, ZNF485, ZNF501, ZNF518B, ZNF526, ZNF557, ZNF561, ZNF581, ZNF616, ZNF618, ZNF621, ZNF622, ZNF623, ZNF629, ZNF654, ZNF668, ZNF669, ZNF695, ZNF697, ZNF699, ZNF770, ZNF773, ZNF79, ZNF805, ZNF813, ZNF845, ZNFX1, ZNHIT6, ZPR1, ZRANB3, ZSCAN20, ZSCAN23, ZW10, ZWILCH, ZZZ3
Column: 41467_2020_20087_MOESM11_ESM.xlsx-Supplementary_Data_8B-FinucaneSEG_Cells_Transformed_fibroblasts
Caption: S-LDSC. We determined that the non-coding annotations retained the bulk of the overall signals (**8**)  Supplementary Dataset 8

Paper: PMC7721881 (part 55 of 81)
